Paper: PMC4664912
Gene lists read by software from the paper's tables and supplementary files (Rummagene). Names were converted to human gene symbols, whatever the organism studied; row order is not kept.

Column: srep17551-s6.xls-Dataset_6-Unnamed_1
Caption: Supplementary Dataset 6
Genes (163): GFRA2, BAZ1A, XRCC6, FAAH2, LDHB, CENPT, SHTN1, ALB, NSUN6, RPL9, SESN1, CYRIB, SELENOO, TTC28, AVPR2, RIOK3, COQ5, CPSF3, TM2D2, GLT1D1, MAP3K12, DAPP1, ALPL, LITAF, PEBP4, MB21D2, SERPINB4, USO1, RHBDL2, CCNT2, FCN2, KCNJ13, SEL1L2, GDAP2, DNAI4, GABPB1, DDX20, PLSCR1, DRC3, HPGDS, SNAP47, CRISP3, TRIM69, RNF130, ATP6V1F, DCTD, SLC75A1, TRIM7, SLC24A2, DMBT1, MALL, PI4KA, ST3GAL6, DRC7, IL1B, ZNF598, ESYT1, GLB1L2, CA14, NIFK, CLEC4F, SLC15A2, CYB5R4, ALKBH7, RTF2, CLCN6, SNRNP70, ANPEP, NECAB3, WFIKKN2, OSBPL9, TACSTD2, ZBTB11, MTRF1L, ALOXE3, RASL11B, TFAM, NHEJ1, DNM3, ECM2, DARS1, TEFM, SETD4, COPS9, MBOAT7, NOC3L, TMEM214, CGREF1, ATP6V1G3, TGM5, KLF1, YAE1, NSUN5, CEACAM18, SHPK, SERPINB2, CD79A, EMP1, TPBG, ENTPD5, FAM3D, CARD14, SMPDL3A, REXO2, RAB44, ICAM4, PM20D2, IDUA, PCED1B, RIGI, DYNLRB2, ZMYND11, NNMT, NUAK2, RELCH, EIF3K, EHHADH, C1S, ITGAD, ARID4B, THBS1, FHIP2A, TPMT, BANP, PTPRN2, RAMP1, ZEB1, SST, LAMP2, VIM, ZNF622, H1-10, CD300LD, H2AC21, CYP2A6, NT5C1A, CCDC146, CLEC2D, PPP1R3G, AQP7, RPP38, CFL1, TDRKH, SLC2A13, OTUD7B, FASN, SETD6, SCAF11, SLC10A3, TSPAN8, KLHDC3, TPPP3, ATP5F1A, NDUFB9, HMBS, PGD, GNG2, CHAF1A, RAD54L2, GPD1L, GTF2H2, TUFM, IRF2BPL
